Gene lists read by software from the paper's tables and supplementary files (Rummagene). Names were converted to human gene symbols, whatever the organism studied; row order is not kept.

Genes (5): E2F1, MYC, NANOG, SOX9, TCEAL1
Column: 41540_2024_422_MOESM2_ESM.pdf-0-Source

Genes (6): E2F1, FOXA2, KLF4, MYC, ONECUT1, YAP1
Column: 41540_2024_422_MOESM2_ESM.pdf-3-Unnamed_0

Genes (5): GATA6, KLF4, ONECUT1, SOX2, SOX9
Column: 41540_2024_422_MOESM2_ESM.pdf-6-Unnamed_0

Genes (5): FOXA2, HNF1A, HNF4A, MYC, SNAI1
Column: 41540_2024_422_MOESM2_ESM.pdf-7-NANOG

Genes (6): HNF1A, HNF4A, KLF4, NANOG, ONECUT1, SOX9
Column: 41540_2024_422_MOESM2_ESM.pdf-10-SOX2

Genes (6): FOXA2, KLF4, NANOG, SNAI1, TWIST1, YAP1
Column: 41540_2024_422_MOESM2_ESM.pdf-11-Unnamed_0

Genes (6): BMI1, HNF4A, SNAI1, SNAI2, SOX2, ZEB1
Column: 41540_2024_422_MOESM2_ESM.pdf-13-Unnamed_0

Genes (5): GATA6, HNF1A, HNF4A, KLF4, SOX2
Column: 41540_2024_422_MOESM2_ESM.pdf-16-OCT4

Genes (6): GATA6, NANOG, POU5F1, RB1, SOX2, YAP1
Column: 41540_2024_422_MOESM2_ESM.pdf-17-Unnamed_0

Genes (5): GATA6, MYC, POU5F1, SNAI1, YAP1
Column: 41540_2024_422_MOESM2_ESM.pdf-21-Unnamed_0

Genes (5): FOXA2, HNF4A, NANOG, POU5F1, SNAI1
Column: 41540_2024_422_MOESM2_ESM.pdf-23-Unnamed_0

Genes (5): FOXA2, NANOG, SOX9, TCEAL1, YAP1
Column: 41540_2024_422_MOESM2_ESM.pdf-25-p53

Genes (5): GATA6, RB1, SNAI1, YAP1, ZEB1
Column: 41540_2024_422_MOESM2_ESM.pdf-27-E2F1

Genes (5): BMI1, EZH2, FOXC2, GATA6, SNAI2
Column: 41540_2024_422_MOESM2_ESM.pdf-30-Unnamed_0

Paper: PMC11369243
